Source: Rummagene, which extracts columns of genes from supplementary tables. Genes are given as human symbols even where the study used another organism, and not in the table's order.

Genes (173): PRKG1, DOCK4, NEDD9, POLD1, NAALADL1, LZTFL1, CKS1B, PLEKHA5, RGCC, KLF11, RORA, FAS, MN1, FOXO1, FASN, JUP, CRIM1, OSBPL3, ARL8A, KIAA0040, MARCKS, SESN2, PSTPIP2, KIF7, SORBS1, SYTL3, TSPAN13, TAX1BP3, MAP3K9, CLIC2, EGFL8, PNP, UNC13B, TCF7L2, MME, CXXC5, ZBTB46, CCND1, XCR1, RASGRP1, ZBTB16, RAMP2, FKBP11, TPMT, MFSD12, CD200, NIPAL1, SEZ6L2, FZD5, ST6GALNAC3, CDKN1A, CLIC4, SPTAN1, SEMA4F, ORAI1, PHLDA2, PPP1R12C, TTYH2, PECAM1, PLXNA4, TMPPE, ADAP2, RALGPS1, GHDC, HLA-DOB, ENHO, KIT, DIPK1A, CTSD, AGR2, IER5, CD164L2, SLC9A1, TSTD1, TMEM233, GPR157, OLFML2B, HAVCR2, ABCA7, WDFY3, IMMP2L, TTYH1, F11R, DAPK2, P2RX5, FAM20C, ACTN1, EHD1, SLC17A9, MYO1G, RAPGEF1, ARRB1, PKP4, ACER3, ADCY6, RAP1GAP2, RUNX3, TRERF1, LGALS3, GRK5, AREG, STAT5A, RXRA, IL6ST, TGFBR3, CD5, MTSS2, IGF1R, PKD1, SMAD7, TBC1D8, ADGRG1, MAFF, OXCT1, EML2, DNPH1, CRTAP, MYOF, MAML2, ECM1, SNX21, PARVB, SLAMF9, SIGIRR, SHC3, HS6ST1, STOM, SAMD5, ZNF318, PITPNM1, CNR2, DYNC1I1, EPAS1, DPP4, PDLIM7, MNDA, TP53I11, CCDC149, PLXNB2, AQP3, MBNL3, CCDC28B, PHLPP2, ADCY9, NR4A1, MTA3, CLIC5, PRKD2, NXN, PWWP2B, ABCC3, BCL6, CDA, DRC7, IFIH1, RASA3, CSRP1, CPNE4, KLF4, NOTCH2, PIP4K2A, LOXL3, FRMPD4, TNFRSF13C, MOB3B, GFRA2, TCEA3, CAMKK2, PLA2R1, EPHB4, GPRC5C, TMEM131L, HMGCS1
Column: Table2.xlsx-Supp_Fig_7C-D_Baillou_et_al-Unnamed_21

Genes (180): KLF4, TRERF1, PRKD2, ZNF318, AQP3, SYTL3, NR4A1, KIAA0040, NIPAL1, MTSS2, MAML2, BCL6, FCRL5, PLA2R1, CD5, ABCC3, ADAP2, PKD1, RAP1GAP2, EHD1, RASGRP1, PRKG1, TMEM131L, CCDC28B, ACER3, POLD1, SPTAN1, CTSD, SHC3, ADCY6, DIPK1A, PITPNM1, PLEKHA5, CD164L2, RGCC, DOCK4, PNP, MS4A4A, FOXO1, JUP, ECM1, FASN, HMGCS1, HLA-DOB, PPP1R12C, DAPK2, RAPGEF1, GFRA2, SAMD5, GRK5, SMAD7, MME, UNC13B, CKS1B, TSPAN13, DYNC1I1, KLF11, MTA3, PECAM1, ABCA7, TBC1D8, RORA, MYO1G, RASA3, GPR157, SNX21, PDLIM7, F11R, MNDA, GHDC, FAS, IFIH1, STOM, FRMPD4, SLAMF9, CSRP1, IMMP2L, RXRA, GPRC5C, ADGRG1, OSBPL3, TPMT, PLXNB2, HS6ST1, CLIC4, NXN, PKP4, ZBTB16, CRTAP, ABCC4, TCF7L2, EGFL8, MAFF, PSTPIP2, IL6ST, IER5, NOTCH2, TGFBR3, PHLPP2, EPAS1, FKBP11, CAMKK2, MBNL3, ARRB1, RALGPS1, CNR2, CD200, TMPPE, OLFML2B, EPHB4, FAM20C, PWWP2B, NEDD9, PIP4K2A, PARVB, P2RX5, ORAI1, TAX1BP3, HAVCR2, DRC7, WDFY3, TTYH2, TSTD1, AREG, ABI3, TTYH1, LOXL3, MAP3K9, CLIC5, CLIP2, MYOF, SIGIRR, KDM2B, NAALADL1, SLC17A9, RUNX3, MOB3B, LGALS3, PLXNA4, KIT, SORBS1, CCDC149, ARL8A, SEZ6L2, TNFRSF13C, PHLDA2, MN1, ENHO, OXCT1, IGF1R, DPP4, LZTFL1, ST6GALNAC3, FZD5, KIF7, MFSD12, DNPH1, XCR1, STAT5A, EML2, SEMA4F, TMEM233, CXXC5, FCN1, RAMP2, ACTN1, CLIC2, CPNE4, TCEA3, SESN2, ADCY9, CCND1, CRIM1, SLC9A1, CDA, TP53I11, ZBTB46, CDKN1A, AGR2, MARCKS
Column: Table2.xlsx-Supp_Fig_7C-D_Baillou_et_al-Unnamed_22

Genes (181): ECE1, P2RX5, TP53I11, QSOX1, SPIB, DPP4, ENHO, DIP2C, GRK5, SLCO4C1, RFFL, CAMKK2, MN1, NOTCH2, ZBTB16, SSX2IP, SLAIN1, CXorf38, RALGPS2, MCUB, DNPH1, BCL2, ST3GAL6, CDC42EP2, STAT5A, CSF2RB, NPTXR, SMARCAD1, XXYLT1, NEIL2, PYGB, ZMYND11, PTGER4, HMGCS1, PDE8B, ZFPM2, FADS3, RASA3, KLF11, EHD1, GABBR2, SLC25A38, RCSD1, PCCB, ITGAV, FBXO17, RAP1GAP2, SAMHD1, SNX21, DOCK5, ZNF831, DDIAS, KLF12, PTPN1, DNTTIP1, OLFML2B, CPED1, MICU3, NDRG1, TSPAN3, KANK2, STK38, RYBP, AGAP1, SH3RF3, OSBPL10, TPM1, CLIC5, ARL8A, TNFRSF13C, RASGRP2, FAM43A, GAB1, VCL, CKS1B, SLC9B2, SHC3, CACNA2D4, SNTB1, TCF7L2, SIPA1L3, VSIG10, TMCC3, HS6ST1, VAT1, SPTBN1, DAAM1, GLI3, GRK4, ITGA6, SPOCK2, KLHL13, GALNT2, CD22, MAGI2, ARHGEF3, NDRG4, FLNB, LDLR, MS4A2, MAML3, FRMD4A, ITGB7, CCDC57, MGLL, PASK, PLEKHG3, KLF4, SEMA4F, NFKB1, ST6GALNAC3, ZCCHC24, ATRNL1, CTSD, ARSB, SLC38A1, PIK3C2B, SNX30, EPHB4, DOCK4, DYNC1I1, MXD3, TNNI2, NOTCH3, CD300LB, CD164L2, ANGPTL1, SDC2, GALNT7, HIP1, RUNX2, RORA, EPHX2, DYRK2, HECTD2, SPATS2L, TMEM233, ANXA6, SMCHD1, FDFT1, DCP1B, C19orf25, JAK2, ADCY6, FZD5, IGF1R, CCDC170, TTYH2, SEMA5A, BACH2, MYBPC2, PSTPIP2, ITSN1, DRC7, JUP, RANGAP1, ABCC3, TGFBR3, MOB3B, PXN, MYO5A, SKI, MROH1, CEBPA, TLE5, PAGR1, IL17RA, ST6GAL1, FAM20C, IMPA2, CDKN1A, CREB3L1, SLC44A1, GAS2L1, UNC5C, CD300C, RRAD, TAX1BP3, GPRC5C, SPC24, THBD
Column: Table2.xlsx-Supp_Fig_7C-D_Baillou_et_al-Unnamed_24

Genes (193): SLC9B2, RUNX2, MS4A6A, MOB3B, DNTTIP1, ITGAV, ITGA6, CACNA2D4, HECTD2, FAM20C, SLC38A1, MCUB, GALNT2, OSBPL10, RFFL, ADCY6, EPHB4, PDE8B, DNPH1, CEBPA, RYBP, ST6GALNAC3, FLNB, BCL2, SEMA4F, RCSD1, TRIOBP, FZD5, TSPAN3, C19orf25, ITGB7, TNFRSF13C, OLFML2B, SLCO4C1, ECE1, SSX2IP, MXD3, MN1, PASK, TAX1BP3, ZNF831, CCDC57, PXN, FCN1, RASA3, SPATS2L, DOCK5, S100A13, UNC5C, KLF12, GAB1, SIPA1L3, TP53I11, IGF1R, THBD, BACH2, CDC14B, TGFBR3, MROH1, SPTBN1, HMGCS1, FAM43A, ZFPM2, CCDC170, AGAP1, CA5B, MS4A2, ST6GAL1, DOCK4, ATRNL1, CREB3L1, RAPGEF5, HS6ST1, CTSD, DYRK2, PTGER4, STAT5A, FRMD4A, MAML3, ZMYND11, CKS1B, TTYH2, ITSN1, CD300LB, VSIG10, SNX30, CLIC5, GRK5, EHD1, SPOCK2, SPC24, GABBR2, SLAIN1, SNTB1, NDRG1, GAS2L1, RANGAP1, DRC7, ENHO, SAMHD1, NDRG4, DPP4, ABCC4, TNNI2, MGLL, DYNC1I1, CAMKK2, GRK4, IL17RA, PIK3C2B, GALNT7, CXorf38, FAM149A, B4GALNT2, RAP1GAP2, RRAD, MYO5A, RORA, CDC42EP2, NOTCH3, PLEKHG3, SMARCAD1, SPIB, NEIL2, TMCC3, RASGRP2, STK38, PSTPIP2, SKI, CSF2RB, ANGPTL1, SEMA5A, MAGI2, QSOX1, SMCHD1, PTPN1, KANK2, KLF4, MYBPC2, VCL, SH3RF3, NOTCH2, CARD18, ARHGEF3, CD22, ARSB, SHC3, EPHX2, HIP1, IMPA2, ABCC3, LDLR, PYGB, CD164L2, DIP2C, PCCB, NPTXR, DDIAS, FADS3, ST3GAL6, ZBTB16, TPM1, P2RX5, TMEM233, SLC25A38, MICU3, CPED1, RALGPS2, PAGR1, JUP, FBXO17, TLE5, ZCCHC24, FDFT1, CD300C, DAAM1, ANXA6, GLI3, ABI3, CDKN1A, DCP1B, KLF11, ARL8A, TCF7L2, XXYLT1, SDC2, VAT1, KLHL13, JAK2, GPRC5C, SNX21, SLC44A1, NFKB1
Column: Table2.xlsx-Supp_Fig_7C-D_Baillou_et_al-Unnamed_25

Genes (720): ZDHHC9, MCF2L2, VASH2, ITCH, PPIF, SSR3, SRPK2, CTNNA3, C5, PRKDC, PLIN3, SERINC3, SEC61B, RNF220, PTPDC1, NRP2, METTL21A, ELL, DRAM2, CAND2, STAP1, RUBCNL, DENND5B, APC2, ZFP30, STK24, CYBB, GNPDA1, ARHGAP21, IRF7, FUT8, RHOD, TRIM34, NRP1, SPIB, FHL3, ARHGAP27, BTBD3, ARID3A, RASAL2, TCF3, CPPED1, GNPTAB, OXLD1, RBM47, XBP1, COMMD3, PPFIA4, CPEB2, GLCE, CDH2, DNASE1L1, SLC7A5, MGP, PALD1, FOXO3, AOAH, KIAA1958, ARL4A, MCOLN2, PGLS, NPC1, ORMDL1, RNF157, EPS8L2, TET1, ITM2C, PNRC1, RPN1, CSAD, ADAMTS12, TNFAIP8, NRBP2, OAF, ASB1, LGALS3BP, ERG28, CHD9, PRXL2A, ERLEC1, PLIN2, KSR1, JAZF1, MMP16, ALDH18A1, ACSS3, LHFPL6, RPN2, KIF1B, TXNDC5, SELENBP1, PARD3B, MPEG1, INSYN2A, CD38, GADD45A, MGAT5, MYB, BCL11A, LAMP2, STX7, TMEM39A, CCDC186, SERINC5, CST3, FYB1, WASF3, ANGPTL1, FLVCR1, ANKRD29, EPS8, RAB22A, IPO4, KLHL8, PHC2, SLC38A5, SYNRG, SLC23A2, PPP1R14B, P2RY6, SLC37A3, SLA2, RSRP1, ABHD15, IFI44L, SLC2A6, CHST15, TRIM24, PELI1, ZDHHC14, BTG1, SLC1A5, SRPRB, NTN1, MAPKAPK2, FHIT, DNMBP, SLC16A10, SEMA4B, GOLM1, EPSTI1, LMBRD2, CCSER1, DUSP7, KDM2A, MYO10, BTAF1, CYTH4, INTS2, PIK3AP1, DPYS, CYTH3, BTG2, SELL, TGFBR2, GUCY1B1, SEC61A1, LAMP1, DGKD, SGSM3, LIN9, FAR2, PRDX2, ZEB1, NCF1, BLM, NFATC1, REEP5, PRR5L, AFF2, CREB3L2, TLR9, COQ2, TCF12, SPATS2, CDK14, PHC1, FRMD4A, PDE7A, ORC4, OPTN, SEMA5A, TRIM44, TMEM80, TMEM109, GPD1L, PACC1, RRBP1, ZNF704, DHRS9, GNB5, C1orf54, CORO7, MTERF2, SLC39A14, PIK3C2B, GPR174, SLC39A7, FGFR1, HMOX2, SORBS3, OXR1, SHMT2, FMNL3, CECR2, SLAMF6, MAPRE2, SCARB2, NR3C2, RUBCN, ADA2, MCCC1, SMIM5, ADAM19, SDC2, SMARCA4, TANGO2, PALB2, ERO1B, ZW10, PPM1F, DOCK10, TCF4, PLEKHG5, URB1, ADAMTS2, TTPAL, FPGT, TMEM214, USP28, LRIG1, GORASP1, SLC29A1, DUSP5, SEPTIN11, CCDC171, SRPRA, TOP3B, ARHGEF26, ATP13A1, SLC30A7, GAL3ST4, NCR1, NCLN, UXS1, RECQL5, SLC38A12, ATP13A3, MSH6, NPLOC4, RAB3C, ADAR, ANKRD28, LDAH, HDLBP, CYFIP2, PTPRE, FER, NLN, HYOU1, PTK2B, DNAJB9, FBXL17, MICALL1, BNIP1, EDEM3, KNSTRN, AKAP6, ROR2, ERP29, PRKN, EYA1, OGFRL1, GNE, PPP2R3A, TNRC6C, BNC2, A4GALT, DSE, UBALD2, CDCA7L, DRAM1, NXF1, RNF24, MTHFD1L, NDFIP1, NFXL1, SOD1, HSP90B1, BEX4, ZSWIM7, CCDC66, SYPL1, PKIG, TMEM209, RHOH, SMS, ADAMTS6, RASAL1, INPP4A, SCAPER, TMC8, NAV3, BEX1, DNAJC13, HFM1, ERN1, SPCS3, PLCG2, CLEC1B, CACNA1D, GPR155, PTPRA, SYT14, RCC1, FASTKD2, EXT1, ST6GALNAC4, DOCK1, DCLK1, E2F2, HDAC9, MGAT1, TUBA4A, UNC93B1, AFF3, SLC1A4, KLHL32, DARS2, PPT2, PTPRF, RGS2, GUCY1A1, ATP6V0A1, DDHD2, BID, IFNAR1, EIF2AK2, TMEM131, CRELD2, AP3M2, BNIP3L, FNDC3A, RETREG1, SEC24D, GAPT, TAF5L, SCAMP3, ABCB10, ZMYM2, SPTBN1, USP46, GRAMD1B, IMPDH1, ATP8A1, SCML2, KLHL21, KIF13A, MLH3, PKP2, CD247, U2AF1L4, USP22, SLC15A4, UGCG, DCBLD2, FLNB, MZB1, IQSEC1, SEC61G, TMEM44, OPHN1, STAMBPL1, GBF1, SLC23A1, PYGB, ZNF667, PXDN, CBFA2T2, CDR2, PM20D2, KHDC4, TXNDC11, LY6E, ADGRG5, DDX52, FBXO48, SEC24A, NLRC5, DAPK1, KIF13B, PRDX5, F2R, PRIMPOL, TLR7, P2RY14, MIGA1, ZNF16, NEXN, HELLS, CTSK, INSR, CLPB, CD302, CBX4, ANGPT2, VGLL4, RAB4A, APBB1IP, MCFD2, COBLL1, GNAZ, KCNK5, MMD, KIAA1217, ATP13A2, NIF3L1, BCR, TMEM86A, ISCU, GREB1L, NFASC, B3GLCT, RNF121, ZDHHC4, EPB41L5, PPFIA2, ORMDL3, LZTS1, ATP6V1C1, PTPRJ, HM13, PODXL2, HTT, VPS8, TBC1D4, TMTC2, SLC12A6, TSPAN33, LIN37, JMY, DYNLL2, UBE2J1, TMEM59, SLC33A1, SEC31A, TRAF4, C3, SNX18, RND2, PLEKHA1, DNM2, POLR3B, PLA2G4A, GRN, EDEM2, BEND7, CEP164, LDLRAD3, TBC1D9B, CRHBP, IRF8, ACP5, TTC7A, MYBPC2, SFMBT2, ETS1, NIBAN3, KLHL13, ZHX2, LMAN1, SNX9, CACNA1A, IFNAR2, TMEM42, INTS1, TMED3, PAG1, PCED1B, LRP8, LPGAT1, TDRD1, PDXP, MED12L, SKAP1, ABCA1, TMEM53, MDFIC, TTLL7, BRMS1L, CARNMT1, CD79A, PLEKHA8, ACTN4, CD8B, CST7, UBE2O, MBD5, SNX29, PRKCE, RNLS, RHBDF2, SERPINI1, SIDT2, TMEM132A, NPC2, LRP12, GPR68, FCHSD2, BAG2, PHEX, B4GALT7, ZNF148, CD4, RMND5A, ADAM17, STAM, SLC35D4, FYN, LRRIQ3, MANF, HDAC3, WHRN, SELENOW, MAPK10, IGSF8, ANKRD46, PUS7, ALG5, ABCA13, SH2D4B, PTPRK, MSI2, ABCG1, UBA6, IL10RB, DYRK1B, PPM1M, TRAM2, MYO18A, RAB23, TMOD1, KCNQ5, CUBN, B3GNT2, NDC1, OSGEPL1, GAS2, EMG1, SHQ1, B3GALNT1, ABLIM1, TLR3, BTD, CDIP1, SPCS1, SUSD1, SAP30BP, EIF4E3, BAZ2A, ANKZF1, TNF, SERHL2, APPL2, YPEL2, EFL1, ZDHHC21, HELQ, CCDC50, TTC7B, LTBP1, ZMYM5, EXPH5, SLC50A1, NIPSNAP3B, XPO4, MED17, CMKLR1, RAD17, SLC7A1, AFF1, QSOX1, PHF2, PLA2G7, DCLRE1C, FABP5, CXCR3, C9orf78, ABTB1, KLF6, CYB561A3, CLCN6, APMAP, SLC37A2, FMNL2, ZNRF1, LMTK2, SFMBT1, SEMA4D, ARNT, SNX7, UFL1, PRIM2, PLAAT3, KATNAL1, USO1, SEC63, RPS6KA5, CPED1, EXTL3, SIT1, RAB14, PDCD4, COL19A1, KLF12, NAPB, GPSM2, SLC38A1, SMARCAD1, TIPIN, LPCAT3, RRP1B, GCNT2, EPC2, ARID3B, LRRN2, IL27RA, MX1, SLC46A3, CALHM6, JAML, TOR1B, ITPR1, RFC2, BLNK, NRXN1, PHLDB3, VARS2, FIG4, MACROD2, B4GALT1, MCPH1, MED8, FPGS, MLXIP, CSRNP1, TMEM268, PDRG1, TESPA1, PANK3, COXFA4, CHD7, SUFU, ZMYM1, SSH2, GAS7, ARRDC3, CNP, AMMECR1, UST, ARPP21, CD93, COL18A1, L3MBTL3, ROBO2, EIF2AK3, TNFRSF21, VEGFB, PTCRA, RALGPS2, SURF4, TMCO4, CD2AP, CLEC12A, RCVRN, ALG12, RABGAP1L, CTSS, CLEC2B, SLC44A2, ZFYVE26, EPHA4, STT3A, CDON, DERL3, GXYLT2, DST, DIS3L, AHCY, PAQR5, ARID5A, NCF4, ITGB5, HMCES, SPCS2, IKZF2, LTB, SYK, CD84, S100Z, TEX30, CAMK4, TP53I13, NOVA1, GKAP1, AKR1D1, LY9, SLC4A4, SND1, CYSLTR1, TRAM1, TEX14, GPR34, USP24, NEGR1, C2, SRP54, IGF2R, DACT1, ZC3H12C
Column: Table2.xlsx-Supp_Fig_7C-D_Baillou_et_al-Unnamed_27

Genes (750): TEX14, PARD3B, KATNAL1, TESPA1, CD36, TCF12, RAB14, LIN37, MDFIC, GNAZ, COMMD3, RGS2, PELI1, SHQ1, GBF1, DYRK1B, OGFRL1, IMPDH1, LMAN1, OXLD1, OSGEPL1, ARHGEF26, KLHL13, CDIP1, DOCK10, SNX29, GNPDA1, ST6GALNAC4, IL27RA, HMOX2, IPO4, SLC2A6, SPCS2, SMN1, SRPRA, RRBP1, ROR2, OPHN1, INTS2, IGF2R, LILRB3, AMMECR1, RAB3C, CST3, GNB5, TIPIN, REEP5, TTLL7, RHBDF2, RRP1B, ITPR1, ADAMTS6, SEPTIN11, MAPK10, ARHGEF17, KHDC4, SLC50A1, UFL1, ERN1, LGALS3BP, STX7, MYO18A, RASAL1, ITGB5, HDAC3, ZEB1, PIK3AP1, ZNF16, PAG1, MLH3, AFF1, RBM47, PRDX2, TMEM86A, RPN1, PGLS, NIF3L1, PHC2, KIAA1217, NCF4, B4GALT7, SMARCAD1, DARS2, PTPRA, PUS7, IRF8, PACC1, MIGA1, EMG1, KLF6, ABCA13, ANGPT2, ITM2C, PTPRE, INPP4A, RAB23, ZMYM1, SPCS1, FMNL2, TEX30, TLR7, FIG4, EXTL3, LY6E, PANK3, CD59, HMCES, IFI44L, DACT1, TLR9, RNF157, NIPSNAP3B, CHD9, STAP1, DOCK1, ALG5, EDEM2, AP3M2, MBD5, BCL11A, SYPL1, FGFR1, PRIMPOL, SLC1A4, USP22, A4GALT, ELL, FYB1, TRAM1, GPD1L, RND2, BEX4, CD84, FUT8, PIK3C2B, SND1, ZFP30, NRBP2, ACTN4, BNIP3L, GOLM1, ARHGAP21, APC2, EFL1, LY9, BEX2, CAMK4, LRIG1, CST7, TTC7A, NDC1, PTCRA, PDE7A, FBXL17, MMP16, ARID3B, ZDHHC9, INSR, C1orf54, PNRC1, TOP3B, SCARB2, TCF3, PPM1M, PTPRF, PPT2, PLA2G4A, NPC1, TMEM80, RHOH, ARL4A, PHC1, KIF1B, JAML, TMEM59, FKBP1A, SEMA4B, PPP1R14B, PLA2G7, PRKDC, EIF2AK2, CCDC88B, ZDHHC4, GRN, PPP2R3A, PAQR5, SUSD1, GAS7, CYTH4, B4GALT1, ZNF148, CD38, PPFIA2, DNMBP, NEGR1, MISP3, LPCAT3, COQ2, LMBRD2, LILRB4, MMD, FER, BNC2, SYNRG, GNE, CCDC186, EPS8L2, ZHX2, LRP12, PRIM2, TAF5L, FCHSD2, FPGS, ABCA1, TXNDC5, DIS3L, SOD1, MED8, L3MBTL3, STT3A, TBC1D9B, BTG2, CDON, CHST15, FBRSL1, SELENBP1, P2RY14, TOR1B, PALD1, INSYN2A, EXPH5, RNF220, ZMYM5, NCLN, SLC37A3, SKAP1, LRP8, EPB41L5, ZDHHC21, VASH2, ZMYM2, ATP6V0A1, EPC2, JMY, SCAPER, DENND5B, SPCS3, TP53I13, ATP6V1C1, TMEM209, SLC7A5, LTBP1, BTAF1, PPIF, CD247, DNASE1L1, ARID3A, GTF2IRD2B, MCCC1, OXR1, LHFPL6, ADGRG5, LRRIQ3, CNP, GPR34, CD302, TMEM39A, DHRS9, LRRN2, SLC7A1, STAMBPL1, SLC38A5, TMTC2, SRP54, VARS2, RECQL5, SAP30BP, APPL2, IL10RB, TRAF4, RUBCN, SYT14, EPHA4, SEC61A1, DUSP5, MX1, TET1, SDC2, PKP2, PHF2, CSAD, PDXP, CD93, ST6GALNAC6, CDR2, ASB1, SFMBT1, USP24, NRP1, NRP2, IKZF2, CPEB2, RETREG1, URB1, DRAM2, GKAP1, NCR1, ARRDC3, RUBCNL, TMEM53, LDAH, SLC23A2, BTG1, ATP8A1, DNM2, GAL3ST4, U2AF1L4, ANKZF1, DCLK1, GUCY1A1, MLXIP, ITCH, YPEL2, LDLRAD3, SLC16A10, GPR155, FASTKD2, ADAMTS12, RHOD, DDHD2, PLEKHA1, TCF4, RMND5A, FPGT, ZC3H12C, TMSB15B, CRELD2, SFMBT2, ROBO2, DNAJB9, USO1, AOAH, SPATS2, TANGO2, VGLL4, MYBPC2, KIF13A, CYBB, SMIM5, NXF1, ACP5, SLC39A14, DYNLL2, NR3C2, RNF24, PHLDB3, SEMA5A, KCNK5, HTT, MSH6, IRF7, PDCD4, ABCG1, CLEC1B, GPR174, POLR3B, CCDC66, MGAT1, SLC33A1, DSE, CLEC2B, TUBA4A, EDEM3, TSPAN33, SIDT2, TNRC6C, KNSTRN, BAG2, RPS6KA5, DERL3, NEXN, DDX52, GRAMD1B, SLC44A2, QSOX1, NFASC, KSR1, PKIG, SGSM3, ORMDL1, HYOU1, CSRNP1, MAPRE2, GADD45A, MSI2, PTPRK, GNPTAB, DNAJC13, CBX4, CMKLR1, EPSTI1, LIN9, MCFD2, SIT1, NIBAN3, TMEM131, ZNF704, UBE2J1, GREB1L, RPN2, USP28, APMAP, CARNMT1, TMEM42, KCNQ5, USP46, VPS8, SYK, ADAM19, PLAAT3, SEC61B, B3GALNT1, RFC2, KLF12, TRIM22, SLC4A4, C2, TNFAIP8, TMEM214, NDFIP1, SLC39A7, SELENOW, CLPB, MED17, MPEG1, EGLN2, C9orf78, SSH2, SMARCA4, UBE2O, RCVRN, DUSP7, TGFBR2, HELQ, SLC46A3, WASF3, TNF, FRY, GORASP1, FHL3, PRKN, SUFU, EXT1, HSP90B1, SURF4, CBFA2T2, TDRD1, ZNRF1, P2RY6, NPC2, CAND2, CALHM6, CEP164, ANKRD28, NTN1, WHRN, CDH2, CYTH3, MTHFD1L, RAD17, NLN, KLHL21, FRMD4A, ISCU, SEC24A, FLNB, TRAM2, UBALD2, CCDC171, MANF, SPTBN1, CXCR3, ABTB1, BLNK, CTSS, SORBS3, HDAC9, VEGFB, PLIN3, GXYLT2, TBC1D4, UGCG, PLIN2, TMOD1, TMC8, CPED1, ORMDL3, CACNA1A, SPATA13, RCC1, SEC61G, CD8B, OAF, ABLIM1, RAPGEF5, LTB, PRKCE, DST, TNFRSF21, PRR5L, AKAP6, ABCB10, SLC15A4, MGAT5, FHIT, SEC31A, SEC24D, SLC37A2, SRPRB, SLAMF6, MYB, SERHL2, ZW10, GPR68, SLA2, SLC38A12, SLC23A1, BAZ2A, NRXN1, NFATC1, MCOLN2, SCAMP3, LAMP2, IFNAR1, ARHGAP27, DGKD, FNDC3A, EYA1, CLCN6, SMS, PHEX, ORC4, MTERF2, SNX7, DCBLD2, HDLBP, CYSLTR1, CRHBP, SSR3, TMEM268, FYN, SRPK2, COL18A1, BLM, FAR2, CYFIP2, SEC63, GPSM2, STARD13, RALGPS2, COBLL1, ANKRD29, PTK2B, SH2D4B, B3GLCT, NAPB, CTSK, ERG28, TMEM132A, UNC93B1, FMNL3, SCML2, CLEC12A, SNX9, ABHD15, EIF2AK3, BTD, MED12L, ZSWIM7, SLC1A5, SNX18, C5, PPFIA4, RNF121, CUBN, NAV3, FLVCR1, EPS8, BRMS1L, RASAL2, ANKRD46, GLCE, CREB3L2, B3GNT2, PCED1B, NPLOC4, PPM1F, CECR2, WASF1, F2R, KLHL32, RSRP1, CTNNA3, PXDN, CDCA7L, TMED3, NFXL1, RAB4A, LZTS1, TXNDC11, PRDX5, ADAMTS2, HGSNAT, ATP13A2, SLC29A1, MCF2L2, PDZD2, CHD7, SHMT2, GAPT, TRIM34, RTN3, UBA6, LMTK2, MACROD2, KDM2A, FOXO3, SELL, IGSF8, ANGPTL1, CCSER1, CDK14, PDRG1, MYO10, DCLRE1C, PRXL2A, ERP29, TMCO4, C16orf96, COXFA4, SLC38A1, KIAA1958, INTS1, CD300LF, KLHL8, NOVA1, PALB2, MZB1, CORO7, HFM1, TMEM44, C1D, SEMA4D, ALG12, ERLEC1, BNIP1, PLEKHA8, E2F2, SLC35D4, BID, AKR1D1, EIF4E3, JAZF1, PYGB, TLR3, PTPRJ, METTL21A, CD79A, S100Z, CPPED1, COL19A1, C3, SERPINI1, ERO1B, PXMP4, ATP13A1, TTPAL, DPYS, MGP, SERINC5, RAB22A, SERINC3, ADA2, ARPP21, AFF2, CYB561A3, FABP5, STK24, ACSS3, DRAM1, DAPK1, GAS2, TTC7B, BTBD3, MAPKAPK2, HELLS, SLC12A6, IFNAR2, ZNF667, RABGAP1L, CD2AP, MICALL1, MCPH1, FBXO48, TRIM44, ADAM17, ADAR, AFF3, TMEM109, BEND7, ETS1, LAMP1, APBB1IP, UST, BCR, STAM, CCDC50, IQSEC1, ARID5A, ZFYVE26, SPIB, TRIM24, XPO4, AHCY, IGLL1, KIF13B, GUCY1B1, XBP1, PODXL2, PLCG2, PLAC8, PM20D2, RNLS, CACNA1D, LGALS9, HM13, SLC30A7, ALDH18A1, CD4, PTPDC1, NCF1, UXS1, LPGAT1, ARNT, ATP13A3, PLEKHG5, ZDHHC14, OPTN, NLRC5, GCNT2
Column: Table2.xlsx-Supp_Fig_7C-D_Baillou_et_al-Unnamed_28

Genes (376): CTNNA3, MGAT5, FMNL2, BCR, EXPH5, CCDC186, BTAF1, KLHL21, ARID3B, KCNQ5, AOAH, EPSTI1, CLEC1B, EPHA4, ROR2, LTB, MED17, RUBCN, TTC7A, ARID5A, GAL3ST4, STT3A, MACROD2, PHF2, MGP, SLC2A11, C3, HMOX2, KCNK5, RRBP1, CST7, LAMP2, FABP5, CTSK, CSAD, PRIMPOL, ANKZF1, P2RY6, RHOH, EYA1, CAND2, ZC3H12C, ADAMTS12, CDON, TTLL7, PLEKHA8, AFF2, KIF13B, MMD, TXNDC11, MICALL1, LMBRD2, BLK, ZFYVE26, SNX9, NRXN1, SERINC5, GPR155, SHMT2, ATG9A, SLAMF6, RND2, IRF7, FER, AMMECR1, TIPIN, SIT1, CYB561A3, RBMS3, PRIM2, ORMDL3, MCPH1, TRAM2, GAPT, GNE, IL27RA, TESPA1, GUCY1A1, SIDT2, PPFIA4, EXO5, SCML2, CDH2, SPTBN1, CEP164, TRAF4, ILDR2, TMCO4, ALDH18A1, MCCC1, RASAL1, MYB, GKAP1, CCDC181, KIAA1958, ANGPT2, ZDHHC14, SOD1, TMEM44, GREB1L, RHBDF2, DHRS7, YPEL2, AKAP6, ZBP1, TEX30, DUSP5, B3GNT2, MEIS1, OGFRL1, GAS7, FGFR1, SMIM5, CYSLTR1, PKP2, CORO7, NCR1, PTPRF, PDCD4, BLNK, IFNAR1, CHD7, FPGS, NCF4, FHL3, CLEC2B, MCF2L2, NRP1, LZTS1, NIPSNAP3B, ADAM19, CPPED1, ATP13A2, ANKRD28, MCOLN2, ACSS3, AP3M2, ETS1, KLHL32, NPC2, PLEKHG5, MCFD2, CDIP1, CCSER1, RRP8, SEMA4D, GPR68, TOR1B, NPC1, SH2D4B, ABCB10, UBE2J1, CBX4, RCVRN, GPSM2, DST, MTHFD1L, NTN1, ARHGEF26, HM13, RHOD, ATP6V0A1, KNSTRN, BCL11A, FMNL3, TDRD1, GXYLT2, CMKLR1, S100Z, RBM47, RMND5A, TPM2, DACT1, CARNMT1, STAM, BRMS1L, PRR5L, DENND5B, SERHL2, LHFPL6, SERPINI1, NOVA1, FUT8, STAP1, VASH2, INSYN2A, B4GALT1, GRAMD1B, FYB1, LPGAT1, PALD1, SEPTIN11, SLC4A4, PPM1F, DSE, GPD1L, MAPK10, NAPB, FRMPD1, PACC1, LRRIQ3, CTSS, INSR, SLC16A10, KIF1B, AHCY, SEC61A1, PTPRK, TRIM34, ZNF704, C5, NIBAN3, BEX1, EXTL3, CST3, TMEM53, DCLK1, NRP2, PKIG, ITM2C, EPS8L2, PYCR1, GNAZ, DCBLD2, UBALD2, RFESD, INTS1, TMOD1, BAG2, ARRDC3, LRIG1, CD247, LY6E, DOCK1, IGSF8, TP53I13, JMY, KIAA1217, NFASC, NCLN, COBLL1, CRHBP, DARS2, SFMBT2, SLC15A4, RCC1, ADA2, GORASP1, PLA2G7, IFNAR2, CHST15, PCED1B, TMEM42, GNB5, IL10RB, SLC38A5, LRP12, DNMBP, APC2, CXCR3, NEGR1, NEXN, TCF4, SUSD1, PRXL2A, UBE2O, TOP3B, TUBA4A, MX1, IMPDH1, CDR2, DERL3, ADAMTS2, RAB23, SLC1A4, DAPK1, ERN1, GLCE, RNF24, ZFP30, INTS2, ABLIM1, PXDN, SCARB2, CYTH3, EDEM3, PLIN2, MYO10, ST6GALNAC4, LRRN2, BEX4, STAMBPL1, CD8B, TMTC2, TET1, SLC2A6, OPTN, A4GALT, ARPP21, CD93, FIG4, TLR7, SPATS2, GPR174, TTC7B, SLC37A3, NXF1, CACNA1D, SLA2, TLR9, RUBCNL, ST8SIA1, PTCRA, APMAP, GUCY1B1, PHLDB3, EXT1, ABHD15, NRBP2, MAPKAPK2, CD4, SKAP1, ANKRD29, TNF, ARL4A, ABTB1, CAMK4, DPYS, SDC2, PODXL2, CREB3L2, E2F2, HMCES, WASF3, SLC7A5, CACFD1, ABCG1, ST3GAL1, ABCA1, SYT14, BTBD3, GPR34, SLC38A12, PDXP, OAF, PARD3B, P2RY14, CCDC50, TMEM86A, HELLS, XBP1, ASB1, UGCG, CECR2, SELL, BTD, SEMA6B, ANKRD46, LDLRAD3, TNFRSF21, RNF157, RAB3C, DRAM1, CDK14, CYBB, PAQR5, F2R, SGSM3, BTG1, LIN37, SLC44A2, RNF220, MSI2, SLC39A14, LPAR6, OSBPL5
Column: Table2.xlsx-Supp_Fig_7C-D_Baillou_et_al-Unnamed_30

Genes (392): DCLK1, ZDHHC14, TNFRSF21, GNE, PKP2, SLA2, B3GNT2, SERPINI1, NCR1, ANKRD29, SIT1, KCNQ5, MMD, NCLN, MYB, ADA2, SMIM5, EDEM3, GAL3ST4, GAPT, PDZD2, EXO5, ANKRD46, CYSLTR1, SLC38A5, ACSS3, UBE2J1, LRIG1, LAMP2, LRP12, NXF1, GNB5, HGSNAT, TP53I13, RHOD, STAM, P2RY14, ILDR2, AKAP6, SGSM3, SDC2, SEC61A1, PODXL2, GXYLT2, CST7, CAND2, ATP13A2, CDK14, GPR68, TET1, ARL4A, GPR34, PKIG, KIAA1217, BTG1, NOVA1, GPR155, TMEM86A, ABCB10, TMTC2, SH2D4B, EYA1, ADAMTS12, CLEC1B, SLC15A4, CD4, TRIM34, SELL, ARPP21, EXTL3, ALDH18A1, SLAMF6, STARD13, CDR2, PRIMPOL, JMY, CD59, IFNAR2, TMCO4, NPC1, MGP, IRF7, MAPKAPK2, FHL3, MCCC1, RNF24, CACNA1D, ORMDL3, GKAP1, CCDC50, NFASC, CMKLR1, A4GALT, AP3M2, CCDC181, DRAM1, SERINC5, CECR2, PRXL2A, DPYS, INTS2, ST6GALNAC4, SYT14, CD247, LILRB3, CTSK, FYB1, RBM47, OGFRL1, LIN37, PLEKHA8, CYBB, HM13, CCDC88B, GUCY1B1, NEGR1, SEMA6B, KNSTRN, LRRN2, NRP2, CDIP1, GPSM2, ZFYVE26, TEX30, UGCG, SCML2, NIBAN3, NPC2, TRAF4, RAPGEF5, LRRIQ3, ZC3H12C, ROR2, DNMBP, PPM1F, MSI2, MED17, ABLIM1, DCBLD2, MCF2L2, CAMK4, MCPH1, NRXN1, DAPK1, AFF2, SIDT2, CD36, NRBP2, BLK, MX1, PTCRA, BEX2, HMOX2, LHFPL6, GRAMD1B, SLC44A2, ATG9A, ANKZF1, ADAMTS2, RAB23, SPTBN1, PALD1, TOP3B, TDRD1, BCL11A, PPFIA4, ARID3B, DST, TUBA4A, PTPRK, DENND5B, PTPRF, PHF2, FER, LZTS1, PARD3B, TMEM42, SERHL2, STT3A, NCF4, DOCK1, KIF13B, PLIN2, FPGS, RUBCN, SLC2A11, RRBP1, TLR9, AHCY, RBMS3, ZNF704, C16orf96, RHOH, KIAA1958, CCSER1, SOD1, YPEL2, PACC1, GLCE, TIPIN, ZFP30, SEPTIN11, PCED1B, MAPK10, PRR5L, DARS2, TOR1B, SLC4A4, CORO7, SLC1A4, RRP8, CHD7, CREB3L2, MTHFD1L, FGFR1, TESPA1, CD8B, TCF4, CCDC186, RFESD, GUCY1A1, NIPSNAP3B, CD93, ERN1, NAPB, OAF, RND2, KLHL32, INSYN2A, RHBDF2, BTD, APMAP, SLC7A5, IMPDH1, ASB1, SFMBT2, EPHA4, WASF3, ARRDC3, PXDN, HELLS, CXCR3, SLC39A14, LPGAT1, NEXN, SHMT2, TXNDC11, IGSF8, RCC1, E2F2, ABHD15, ST8SIA1, RTN3, EPSTI1, ARID5A, TMEM44, IGLL1, ABTB1, IFNAR1, ARHGEF26, ABCG1, DUSP5, RUBCNL, BTAF1, LPAR6, HMCES, IL27RA, P2RY6, FMNL2, OPTN, CYB561A3, CEP164, STAP1, EXPH5, ETS1, ST3GAL1, ITM2C, TPM2, ANGPT2, XBP1, RAB3C, CRHBP, C3, SLC37A3, LY6E, NTN1, FRY, LDLRAD3, ABCA1, IL10RB, FMNL3, BRMS1L, TTC7B, OSBPL5, SLC2A6, RNF157, WASF1, KLHL21, PLAC8, PRIM2, BCR, ANKRD28, TMOD1, INTS1, MGAT5, TTLL7, PAQR5, COBLL1, CHST15, FIG4, SEMA4D, GREB1L, RMND5A, MEIS1, SLC38A12, DERL3, AMMECR1, S100Z, EXT1, GAS7, BTBD3, DACT1, ZBP1, PDCD4, BAG2, CDH2, SPATA13, MICALL1, FUT8, MACROD2, ARHGEF17, NRP1, FRMPD1, MCFD2, PDXP, RNF220, CYTH3, UBE2O, UBALD2, MCOLN2, TRAM2, CLEC2B, LMBRD2, EPS8L2, GORASP1, GPD1L, SCARB2, F2R, TTC7A, FABP5, PLEKHG5, RASAL1, SKAP1, CDON, CBX4, STAMBPL1, PHLDB3, ADAM19, APC2, BLNK, SNX9, KIF1B, MYO10, CSAD, SUSD1, SLC16A10, CTNNA3, GPR174, ATP6V0A1, DHRS7, PYCR1, TMEM53, BEX4, AOAH, CARNMT1, VASH2, TLR7, B4GALT1, PLA2G7, CACFD1, DSE, CST3, KCNK5, CPPED1, C5, INSR, RCVRN, CTSS, LTB, SPATS2, GNAZ, TNF
Column: Table2.xlsx-Supp_Fig_7C-D_Baillou_et_al-Unnamed_31

Genes (82): GRAMD4, RPUSD2, CYP7B1, FAM78B, SLC34A1, L1CAM, ITK, FRY, VIM, PAQR3, MOB3B, UPK1B, P3H4, PTGR1, TPCN1, ANGPT1, CP, KLF12, AQP3, BMP2K, GPRC5C, PI16, MICU1, CKAP4, CNN3, PROS1, TPPP3, CD200R1L, S1PR1, LY6S, ARHGEF17, LMO1, ALOX5, CD6, CHIA, EDNRB, DKKL1, IL2RB, EMP1, FKBP10, TLE1, RASD1, BHLHE22, PLVAP, SFXN3, TRIM16, GIMAP5, GPR156, CCR1, FGFR1, CRIP2, ZDHHC15, THEMIS, CCR2, TEP1, CD209, LEF1, NGFR, PALLD, CD3D, CD200R1, CD3G, CSAD, PPP1R3D, ZBTB32, HOPX, OLR1, TIAM2, STAT5A, DPYSL2, AP2A2, C12orf75, PLSCR3, TTC3, RAB3IL1, CDR2L, OTOF, BCL11B, ARHGAP23, KCNK10, CCND3, RWDD2A
Column: Table2.xlsx-Supp_Fig_7F_Sulczewski_et_al-Unnamed_1

Genes (300): RNF122, SACK1F, EPHA2, MGAT1, TCF4, ABLIM1, SELL, RELL1, NCF1, SPSB2, TM7SF3, LIFR, PACSIN1, CDH5, CTSB, WFS1, GRIA3, NPC1, GNE, ANGPTL7, TGFBR1, PMEPA1, ZC3H12C, AP1AR, SLCO4A1, HS2ST1, ABHD6, HS3ST3B1, ATP2A3, SERTAD1, CIB2, TCF12, SLC9A1, EEPD1, CLEC10A, CD33, AGTRAP, MCTP2, CLCN5, PIR, OCEL1, IFNAR2, PPP1R16B, TCEAL8, KLK1, RAD51B, SMIM5, IRF7, TUBB2B, PIM2, SRGAP3, STAMBPL1, RFTN1, UPB1, SLPI, TOM1, HAVCR1, CCL4, SLC25A12, FAM3C, TRAM2, CLEC12A, CHDH, CD69, SOCS3, SNX18, PADI1, TUBB2A, TSC22D1, SNX29, PAQR5, PRKCA, SLC27A1, SLA2, SVBP, EDEM2, MVB12A, RUNX2, SCRN1, MAN1C1, SNX5, HS3ST1, PTPRS, GRINA, CD300C, ZBTB10, HIVEP3, TRAF4, INAFM2, DGKD, TRIB1, CALCOCO1, ROBO2, STOML1, GIMAP6, DUSP18, PDZD4, LY6S, KIAA0319L, GPM6B, N4BP3, CCR9, SH3BGR, FNDC3B, HSD11B1, B3GNT8, SEMA4B, CXXC5, CDH1, FYB2, DYRK3, GALK1, CEP57, ARHGAP24, RPS6KA1, ATF7IP, RILPL1, DUSP9, RUBCN, TEX2, ADIPOR2, ETS1, PRR5, BTG3, COX6A2, SLAMF9, CEP164, CYBB, TBC1D1, DLL4, LAIR1, MED16, CD164, CD38, NUCB2, RAI1, MYZAP, RALGPS2, KANSL1L, CXCR3, RIPOR2, GEM, GNA11, CD4, GPR171, THEM6, BLNK, PTPRF, PTPRCAP, GRM8, SERPINH1, AHNAK, ST8SIA4, TMEM106C, CSF2RB, GPR18, LDHB, MPEG1, NUDT19, DNAJC7, SERINC3, NRXN2, ADAM11, ARHGAP32, MAGED1, XBP1, BLCAP, PHLPP2, IKZF2, ITPKB, DGCR6, IGF1R, TMIGD3, PLTP, CD28, DNAJC13, LRP8, SPIB, KHK, MZB1, DNTT, ANKRD28, ANKRD9, ABHD17B, GIMAP1, ST3GAL6, JAKMIP1, RGCC, GRN, CDIP1, SCIMP, GAPT, SYNE2, RABGAP1L, ATP2A1, FOXR1, FAM43A, SLF2, TXNDC5, SH3BP4, DCLRE1C, BST2, RHOBTB2, SEC24D, IRF2BP2, PKIG, MTSS1, TUBGCP5, FYN, RNASE6, TP53INP1, PML, P2RY14, PNCK, CCR5, IFNAR1, ATP1B1, LY6D, CD209, SDC4, HVCN1, JUND, RPGRIP1, CLCN3, KLF2, ROBO3, PELI2, ENPP4, GTF2I, IFI44, ZNF521, TP53I11, EMID1, ARHGEF10, SH2B1, TRIT1, WNT10A, LDLRAD4, CD8B, LAG3, JADE1, FAM220A, APC, SERTAD3, LEFTY1, SPIN1, TLR7, DAP, IRF8, SMC6, CACNA1E, NOTCH1, ATP2B4, OBSCN, CLEC4G, SLC41A2, FADS3, TSPAN2, CEBPA, TMEM221, TMEM229B, MGST2, ATP1A3, R3HDM4, CDC14B, PPIF, SLC39A14, HPSE, ATP13A2, GNG12, PHGDH, NEIL1, TMEM163, PIP5K1C, TIMP2, TNFRSF13B, ADPGK, BCR, NCEH1, MAN2A2, RILPL2, XKRX, SVIL, PLAUR, INSIG1, FBXL13, B3GALNT1, IL7R, LDLRAD3, FCRLA, TBXA2R, ZDHHC14, CTSO, FADS2, GRHPR, PGAM2, CAPN5, GAS7, CD44, P2RY13
Column: Table2.xlsx-Supp_Fig_7F_Sulczewski_et_al-Unnamed_4

Genes (339): PIR, CCR9, SLAMF6, RFTN1, PPP1R16B, EEPD1, RASA3, TMEM63A, TYROBP, CD164, GIMAP1, CD33, MYB, USP20, PDZD4, ABHD15, DPM3, INF2, PNCK, SQLE, ITSN1, INPP4A, LACTB2, CD200, HAVCR1, CBX4, PRDX5, P2RY14, NPC1, ATP2A3, PGAM2, PLD4, RPIA, DUSP7, ANKRD9, SLC25A12, NCEH1, PML, TIFA, SNN, RHNO1, ZDHHC14, CARD6, SH3BGR, INAFM2, ATP1B1, INSIG1, EVI5, RELL1, ARHGAP24, LY6S, ZDHHC13, KHK, B3GNT8, ANGPTL7, TMEM163, PRR5, TTC13, PAQR5, RILPL1, PHLPP2, NEK6, ZCCHC12, ETS1, PMEPA1, ST3GAL6, PTPRF, PGLS, FYN, UBL7, TCF4, XBP1, NFE2L3, IRF1, TUBGCP5, CACNA1E, FDFT1, TLR7, RNF122, HMGN3, SNX29, FBXL13, CTSB, SDC4, MSH5, N4BP3, MANF, ALDH3B1, BCR, TMEM86A, P2RY13, DNAJC7, DHCR7, DNTT, FADS2, CDH1, GIMAP6, GNPTG, NTPCR, OBSCN, NRXN2, RNASET2, CNP, ACSL1, ATP2A1, GRINA, PKIG, BTG3, CD300C, TMIGD3, HMGCS2, CREB3L2, XKRX, EMID1, CARD11, HSD11B1, DGCR6, SRGAP3, RABGAP1L, FYB2, MFSD12, HVCN1, FAM43A, TMEM106C, LDLRAD3, THEM6, TBXA2R, FADS3, PADI1, PACSIN1, STOML1, ZCCHC24, TOM1, MAGED1, TESPA1, LDHB, CTSW, LGALS1, CDC14B, SPNS3, RUNX2, NAV2, LANCL1, MSMO1, DCAF1, P2RY12, CLYBL, TPP1, LEFTY1, PLTP, CIB1, AGTRAP, PELI2, DLL4, PAFAH1B3, TEX2, FOXR1, MVB12A, PON3, MATN2, MAN1C1, CDS1, TSPYL4, ETHE1, ELOVL6, SLC39A14, PRKAG2, LAIR1, ERGIC1, WFS1, SNX5, CD4, GALK1, RGS18, MOB3C, BLNK, RAMP1, MGAT1, RNASE6, CBX6, KDM1B, BLVRB, SERINC5, GPR174, SLC27A1, SYTL1, MINDY2, ARHGEF10L, TCF7L2, VPS37A, CIB2, PPIF, PADI2, BST2, ROBO3, GPR162, DUSP28, NET1, FAM117A, CD69, PTPRS, CLCN5, RAD51B, ABHD17B, CXCR3, FAM241A, CSF2RB, RASGRP2, CD28, HADH, TNFRSF13B, UPB1, PTPRCAP, TXNIP, CLEC10A, ZDHHC8, STAMBPL1, SERPINH1, IFNAR2, GAPT, CXXC5, RALGPS1, PHGDH, AFF3, STK26, ATP13A2, IL12A, FAM3C, FDPS, MAN2A2, LRP8, B3GALNT1, RAB33B, TSC22D1, TP53I11, MTSS1, TXNDC5, GNG12, S1PR4, OSTM1, PLS3, SEC24D, HOXA7, SVBP, CHDH, EPHA2, TMEM221, HS3ST1, SMIM5, HAUS3, CAPG, ZFYVE21, LIFR, CDH5, DCTN6, PRKCA, ORMDL3, SPIB, IDI1, CAPN5, CHCHD10, JAKMIP1, GRM8, FHIT, LGALS4, FCRLA, TMEM229B, LDLRAD4, IL7R, RHOQ, SERINC3, SCIMP, CLEC12A, CDIP1, GNE, R3HDM4, SLPI, PLAUR, DAG1, AACS, TCF12, SLAMF9, ATP2B4, GNA11, SNX18, SEMA4B, SLA2, IGF1R, COBLL1, CMTM7, SELL, DAP, TIMP2, ADK, LY6D, CTNNBL1, GRN, IRF8, NRP1, SMIM24, ECH1, KLK1, SCAP, SGCB, SERP1, GAS7, SCRN1, PDGFA, RAC2, SLC37A2, GRHPR, HIVEP3, SPSB2, MZB1, GPR155, CALCOCO1, COX6A2, NUCB2, PIK3IP1, CCR5, RPGRIP1, SLC41A2, RAD52, SLCO4A1, GIMAP5, ARID3A, CLEC4G, CTSO, GNA15, ABLIM1, SPACA9, IGSF9, NUDT19, TGFBR1, NOTCH1, MCTP2, MGST2, SLFN13, CNPY2
Column: Table2.xlsx-Supp_Fig_7F_Sulczewski_et_al-Unnamed_7

Paper: PMC12606228 (part 10 of 13)
